Gene lists read by software from the paper's tables and supplementary files (Rummagene). Names were converted to human gene symbols, whatever the organism studied; row order is not kept.

Genes (6): SLC25A6, SLC25A5, YWHAE, ANXA6, PHB1, SLC25A4
Column: bjc2017306x5.docx-0-Gene_Symbol
Caption: Click here for additional data file

Paper: PMC5672937
